Paper: PMC8175402
Source: Rummagene, which extracts columns of genes from supplementary tables. Genes are given as human symbols even where the study used another organism, and not in the table's order.

Column: mmc2.docx-0-Supplementary_Table_SⅡ_Oligonucleotide_primers_used_for_qRT-PCR
Genes (6): CD44, GAPDH, POU5F1, PROM1, SPP1, VEGFA
